Gene lists read by software from the paper's tables and supplementary files (Rummagene). Names were converted to human gene symbols, whatever the organism studied; row order is not kept.

Genes (28): INPP5B SCFD2 OSBPL2 SEC22A RINT1 JPH1 CAMSAP1 MFHAS1 C2CD2 BNIP1 TRIM13 STX18 ERGIC3 RAB3GAP2 SPART TMEM245 ZW10 EBP BICD2 TMCO4 REEP4 PBXIP1 RAB3GAP1 C2CD2L SCARA3 NBAS TMEM109 SSR3
Column: main.nxml--Protein
Caption: or their homologs are associated with inherited diseases that share features with Micro syndrome (**Table 2**)  Genes encoding putative RAB18 effectors or their homologs are associated with diseases that share overlapping features with Warburg Micro syndromeRAB3GAP1, RAB3GAP2, RAB18, and TBC1D20EBPINPP5BSSR3SPG20BICD2REEP4NBAS

Genes (7): NBAS REEP4 EBP INPP5B SSR3 BICD2 SPART
Column: main.nxml--Gene_s

Genes (10): SPART RINT1 D2HGDH STX18 RAB3GAP2 RAB3GAP1 ATG14 TBC1D5 ZWILCH ZW10
Column: mmc4.xlsx-prev-Human_orthologue; mmc3.xlsx-prev-Human_orthologue
Caption: Table S2

Genes (15): RAB3GAP2 C2CD2 STX18 TRIM13 SPART ZW10 TBC1D20 RINT1 INPP5B REEP4 NBAS RAB18 BNIP1 RAB3GAP1 OSBPL2
Column: mmc9.xlsx-antibodies-Target
Caption: Table S7

Paper: PMC10641524
